Paper: PMC3907041
Source: Rummagene, which extracts columns of genes from supplementary tables. Genes are given as human symbols even where the study used another organism, and not in the table's order.

Column: 1465-9921-14-135.pdf-14-Unnamed_3
Genes (6): GAPDH TP63 KRT5 MUC5AC DNAI1 SCGB1A1
